Source: Rummagene, which extracts columns of genes from supplementary tables. Genes are given as human symbols even where the study used another organism, and not in the table's order.

Genes (25): CXCR1, CD28, CD38, IL3RA, NCAM1, CD19, NCR1, CD8A, CD14, PDCD1, CD40, PTPRC, CD4, CD163, B3GAT1, FUT4, CD274, KLRK1, IL7R, CD27, TLR4, CD80, FCGR1A, ICAM1, CD69
Column: jir-18-5355.nxml-Table_1-Antigen

Paper: PMC12015734
